Paper: PMC11459525
Source: Rummagene, which extracts columns of genes from supplementary tables. Genes are given as human symbols even where the study used another organism, and not in the table's order.

Column: sj-pdf-1-ccx-10.1177_10732748241288118.pdf-1-PTEN
Genes (42): CALR CFLAR XIAP MYBBP1A CCND1 SKP2 RHOA CSPG4 EGF ATF4 MTOR IGF1R IGF1 PDK4 ITGA3 STK11 ITGB4 ANKRD13C CTTN ITGA6 ANGPTL4 PTK2B PIK3CG YAP1 CDCP1 ILK BDNF CPT1A BIRC5 HGF AKT2 ITGA2 TIMP1 CYCS BSG BRAF PLAUR MAPK8 TLE5 DAP3 HIF1A ANXA5

Column: sj-pdf-1-ccx-10.1177_10732748241288118.pdf-1-DAPK1
Genes (41): EIF2AK3 HMGA1 KRAS FER IGF1R DLG1 ITGA4 FN1 HTRA1 EGFR ITGA2 EDA2R MMP13 MMP11 LGALS1 MDM2 ERBB4 ITGAV EEF1A1 ITGA5 KL EEF2K IKZF3 LRP1 ITGA3 ITGA6 ITGB1 MCL1 LTB4R2 MAPK3 FGF2 HMCN1 MAVS ITGA8 HK2 HGF HOXA10 MAPK1 MET KDR MGAT5

Column: sj-pdf-1-ccx-10.1177_10732748241288118.pdf-1-CDKN3
Genes (42): RAC1 SOD2 CDKN1A IL6 SESN2 BID PIK3CB MYC HRAS RHOG MMP9 AR MYO5A CDK11A PYCARD TNFRSF10B MYH9 CDK11B NTRK1 PDGFB PDGFRB CCN2 CDKN1B MAPK11 MTDH ITGB3 NQO1 MUC1 FAS GRHL2 CCR7 CCN6 ABL1 SFN PLAU PPARG CASP9 CXCL8 MSLN KLF12 NRAS CBL

Column: sj-pdf-1-ccx-10.1177_10732748241288118.pdf-2-DAPK1
Genes (42): CDKN2A CEBPB TNFRSF10B ITGA4 PYCARD TGFB1 BAK1 PIK3CB PIK3R3 MTDH PIK3R1 PDGFRB FADD AR CBL CLDN1 NTRK1 SMAD4 MAP2K1 CEMIP MMP2 PLK1 PHLDA2 LGALS1 CDKN3 PRKCA MUC1 ABHD4 E2F1 HMCN1 CDKN1A KLF12 CD44 PLAU CHEK2 CDKN1B SFN MYC CXCL12 CASP9 CXCL8 LGALS3

Column: sj-pdf-1-ccx-10.1177_10732748241288118.pdf-2-MMP2
Genes (42): OLFM3 PTHLH PTK2B SMAD4 TGFB1 RHOC RAD9A SCRIB PTPN11 SIRT3 SH3GLB1 SIK1 SKP2 SRC PTK6 ROCK1 STAT3 PLK1 PAK1 STK11 MTOR RHOA MYBBP1A PAK4 PRKD1 TAGLN RIPK1 NTRK2 SIRPA PTEN PTK2 PTRH2 PIK3CG PIK3CA MTA1 PECAM1 SLCO1B3 SNAI2 PRKCA NTF3 NRP1 S100A4

Column: sj-pdf-1-ccx-10.1177_10732748241288118.pdf-2-GLI2
Genes (42): MAPK10 TNFSF10 SATB1 ETV4 RB1 LAMB3 HRC SERPINA1 RPS6KA1 LAMC2 LAMA3 CPEB2 ZEB2 HAVCR2 RAF1 FASLG EPHA2 TNFRSF1A PRKCQ PARP1 AKT3 TLN1 NOTCH1 SPINK1 RHOB EDIL3 SIK2 NOX4 CXCR4 ANGPTL2 CEACAM3 TSG101 PPP1R13B PBK NAT1 MAPK14 LATS1 AFP EZH2 RELA PHB1 PLG

Column: sj-pdf-1-ccx-10.1177_10732748241288118.pdf-3-SESN2
Genes (42): CCN6 MYH9 RHOG NOTCH1 MMP13 GRHL2 ANGPTL2 CCR7 HMGA1 BID MSLN SIK2 CXCR4 THBS1 CDK11A RAC1 ITGB3 CCN2 MTA1 MMP9 PTHLH PDGFB BIRC3 SOD2 IL6 ABL1 GLI2 RIPK1 TNFSF10 NQO1 EZH2 KRAS FAS MAPK11 MYO5A HRAS CCAR2 PPARG EDA2R NRAS CDK11B S100A4

Column: sj-pdf-1-ccx-10.1177_10732748241288118.pdf-3-THBS1
Genes (12): E2F1 WNT2 DAPK2 CCN6 TP53 YWHAZ UCHL1 USP9X TFDP1 TPM1 TIMP1 XIAP

Column: sj-pdf-1-ccx-10.1177_10732748241288118.pdf-3-SP1
Genes (42): PRKCI TWIST1 ZBTB7A CRYAB PDGFRA UBE2C PIN1 IL1RAP EPHB6 ZNF32 NFE2L2 PRP4K VEGFA SPIB CASP10 VTN INHBB PLAT ZEB1 LMO3 DOCK1 SESN3 BMP6 IQGAP1 KDM3A ABHD2 TRIM31 PDCD4 ELANE ELK1 PRDX4 SDCBP IDH1 BNIP3L RANBP9 BNIP3 TUBB3 TLR3 LTF CD24 HSP90B1 SESN1

Column: sj-pdf-1-ccx-10.1177_10732748241288118.pdf-4-NTF3
Genes (42): SATB1 CLU PPP1R13B NOX4 FASLG MAPK14 SIRT3 EDIL3 EIF2AK3 RELA MET CPEB2 SPINK1 OLFM3 LATS1 TSG101 MAVS RPS6KA1 LAMA3 EEF1A1 PHB1 HTRA1 PBK TLN1 CEACAM3 ETV4 CD63 PLG NAT1 SERPINA1 ZEB2 CDH2 AKT3 AFP LTB4R2 LAMC2 HRC RHOB TNFRSF1A LAMB3 CSNK2A1 ITGA8

Column: sj-pdf-1-ccx-10.1177_10732748241288118.pdf-4-SLC2A1
Genes (42): TRAF2 IFI27 CCN1 PPP2CA RPS6KB1 COL13A1 VPS37A GLO1 ARHGEF7 PRKACA HMOX1 PAK3 MEGF11 CDH3 PTPN1 PAK2 GLUD1 CEACAM1 BAG1 GDF2 BCL2L15 TGFBR3 IL17A APOBEC3G TCF7L2 CD36 LPAR1 PPP2R1A RBL2 FASN MNX1 TNFRSF12A CD151 ITPRIP ADCY10 COL4A2 CASP6 PIK3R2 SEMA7A SIRT1 NOTCH3 PPP2R2A

Column: sj-pdf-1-ccx-10.1177_10732748241288118.pdf-5-RAF1
Genes (42): INHBB TLR3 PRKCQ ELANE RANBP9 SDCBP IDH1 DOCK1 HK2 SPIB VEGFA ABHD2 TRIM31 PRKCI SESN3 ZBTB7A SP1 NFE2L2 KDR FGF2 PDGFRA CRYAB RB1 EPHA2 ZEB1 MDM2 SESN1 MAPK10 PARP1 EPHB6 PLAT CD24 HAVCR2 ROCK1 BRCA2 KL VTN IQGAP1 PRP4K MGAT5 PDCD4 LTF

Column: sj-pdf-1-ccx-10.1177_10732748241288118.pdf-5-PPP2R5A
Genes (42): BUB3 NTRK2 CCDC178 ITGB5 BCL2L2 BST2 MAPK3 PAK1 SETD2 DAPK2 MCL1 BUB1 ITGB1 EDAR SRC TP73 BMF CDK1 CEACAM6 BCL2 CASP8 TP53 SHC1 CRIPTO BCL2L11 CDH1 PTK2 ITGA5 PDCD6IP SIK1 BAG4 STAT3 EGFR PTRH2 PPP2R2D CAV1 MAPK1 MAD2L1 CDC25C AKT1 CASP3 DYNLL2

Column: sj-pdf-1-ccx-10.1177_10732748241288118.pdf-6-CASP10
Genes (42): TWIST1 ELK1 IL17A TGFBR3 BNIP3L PTPN11 PRDX4 EEF2K BNIP3 RBL2 PIN1 TCF7L2 HSP90B1 TRAF2 ZNF32 BMP6 PAK2 SLC2A1 CEACAM1 KDM3A HMOX1 CASP6 CD36 GDF2 CDH3 PIK3R2 SIRPA YWHAZ ADCY10 PAK4 PAK3 LMO3 GLO1 TUBB3 PTK6 PPP2CA PRKACA IL1RAP VPS37A UBE2C LPAR1 LRP1

Column: sj-pdf-1-ccx-10.1177_10732748241288118.pdf-6-ITGAV
Genes (42): SMAD4 IGF1R STK11 CSPG4 CXCL12 RHOA ITGA4 CALR DAPK1 PIK3CG BRAF PIK3CA ITGA3 CDKN2A BSG XIAP PTK2B BAX FN1 ANGPTL4 PRKCA MMP2 BCAR1 PTEN TIMP1 HMCN1 MTOR CDCP1 SKP2 ITGA2 E2F1 PLK1 TGFB1 CEBPB DAP3 HGF ITGA6 AKT2 MYBBP1A CLDN1 ABHD4 CTTN

Column: sj-pdf-1-ccx-10.1177_10732748241288118.pdf-7-APOBEC3G
Genes (42): SIRT1 MEGF11 TP73 SETD2 MMP11 PTPN1 SEMA7A FER PPP2R2A CDK1 BCL2L2 CCN1 IFI27 MAD2L1 RAD9A COL13A1 ITPRIP COL4A2 PPP2R5A TPM1 PPP2R1A FASN CD151 NOTCH3 BCL2L15 RPS6KB1 SLCO1B3 PPP2R2D BST2 TNFRSF12A GLUD1 ITGB5 BUB1 SHC1 BAG1 MNX1 CCDC178 CTNND1 DLG1 ARHGEF7 CDC25C BUB3

Column: sj-pdf-1-ccx-10.1177_10732748241288118.pdf-7-LGALS1
Genes (42): PAK4 PTPN11 ITGA8 EEF1A1 RIPK1 SIRPA EDA2R MTA1 MAVS LTB4R2 KL S100A4 EIF2AK3 BRCA2 PTHLH HK2 SIRT3 PTK6 NTF3 MDM2 ROCK1 CLU RAD9A MET TPM1 THBS1 MMP13 BIRC3 EEF2K KRAS FGF2 LRP1 CCAR2 CDH2 KDR OLFM3 HMGA1 YWHAZ CD63 CSNK2A1 HTRA1 MGAT5

Column: sj-pdf-1-ccx-10.1177_10732748241288118.pdf-8-PDCD6IP
Genes (7): DYNLL2 SCRIB SH3GLB1 EDAR BAG4 SNAI2 CRIPTO

Column: sj-pdf-1-ccx-10.1177_10732748241288118.pdf-8-CTNND1
Genes (25): SH3GLB1 SLCO1B3 AFAP1L1 IKZF3 CHUK TFDP1 SCRIB CASP2 ERBB4 SNAI2 MMP11 HOXA10 TAGLN FER CCN6 UCHL1 CMA1 WNT2 RHOC COPS5 NRP1 PECAM1 USP9X PRKD1 DLG1

Column: sj-pdf-1-ccx-10.1177_10732748241288118.pdf-10-id
Genes (5): CD24 CEMIP PLK1 PTK6 LAMB3
